Paper: PMC9329024
Gene lists read by software from the paper's tables and supplementary files (Rummagene). Names were converted to human gene symbols, whatever the organism studied; row order is not kept.

Column: 1718353.f1.docx-0-Gene; OMCL2022-1718353.nxml--Target
Caption: The supplementary description includes meta-analysis, the predicted associations between ingredients from three main herbs in CDDP and 15 target proteins, and the molecular data set in the ChEMBL database of each gene selected for model construction  Click here for additional data file
Genes (15): SLC2A1, PRKCB, ICAM1, SERPINE1, MAPT, ACE, VCAM1, AR, FLT1, KDR, AKR1B1, NOS3, TNF, NOS2, AGTR1

Column: 1718353.f1.docx-3-Target
Genes (12): SLC2A1, FLT1, AKR1B1, MAPT, SERPINE1, NOS2, ICAM1, VCAM1, PRKCB, AR, KDR, NOS3
